Paper: PMC9021310
Gene lists read by software from the paper's tables and supplementary files (Rummagene). Names were converted to human gene symbols, whatever the organism studied; row order is not kept.

Column: 41598_2022_10522_MOESM1_ESM.xlsx-Binding_molecules-Unnamed_1
Caption: Supplementary Information 1
Genes (220): CCDC25, RPL22L1, CD9, G6PD, CDC42, PSMA2, GLG1, PNP, ARHGDIA, VDAC1, ASL, PLOD1, FHL2, PSMD14, PRDX2, PICALM, NAPA, AHSA1, HMOX1, RELL1, ARF3, OLA1, CAV1, NAV1, EHD4, ATP5PB, HMGA1, PSMD8, ATP1A1, FGD1, GPNMB, PPA1, NRDC, ETFB, PEX5L, MN1, WFS1, AFF4, SLC25A6, GSTO1, PCNX2, MYO15A, H2BC15, APOL2, GNB1, ARHGDIB, SUCLG2, ARL6IP5, HLX, VDAC2, SLC39A7, TEX44, HADHA, RAPGEF3, DYNLL2, EPHB6, EHD2, PSMB1, GTF2I, SGSH, DPP3, PSMB2, WASHC5, MAPK1, EHD1, GLUD1, VAPA, ATL3, NPEPPS, PDHA1, SERPINB8, PSMC5, ATP5PO, TUBB2B, OGDH, CAPN1, YWHAH, WNT7A, PCDH7, UBA2, PRDM6, SERPINB2, PSMA4, PCMT1, SLCO1B3, CPT1A, NIBAN2, CACYBP, CTNNB1, PIR, TSPO, RAB7A, LYPLA2, ITGA5, ZNF706, HSD17B4, MCAM, PECAM1, PTGR1, SSR4, ACLY, CTNND1, PPP2R1A, TMED9, FERMT3, LYSMD3, UGDH, COPB2, NNMT, BSG, CCT7, PLOD2, ARPC2, PTX3, CYCS, UBE2D3, ADSS2, EPHX2, RAB11A, TAGLN, ITGB1, SEC31B, XPO6, PCNA, NME1-NME2, KIF1B, TALDO1, C4A, PRDX5, PSME2, DMC1, ATP6AP1, MYOF, CCT2, MYO1C, LASP1, VPS35, CAPNS1, MDH1, SEC62, HSPA4, HYI, SCAMP3, PROCR, LMAN1, PSMA5, DNAJA1, BAX, NUDC, CDC37, IL13RA1, GPX1, CYB5R3, USP5, TAGLN2, CCN2, HEATR5A, CYFIP1, PFKP, HEATR5B, KIF5B, UBE2NL, PPM1G, SPTAN1, CAPZB, H2AC1, SSR1, SNX1, MYL12A, ST6GAL2, ENG, NUTF2, SWAP70, HM13, PHB1, NR1H3, RPS29, TP53I13, OTUB1, HSD17B12, TOMM70, PSMC2, PSMB6, PDCD6IP, RTN3, PCDHGB6, GDF15, PYGL, YES1, APRT, UCHL1, ACAT1, ECE1, ATP6V1A, PSMB3, HK1, DHCR7, ME1, PXN, RUVBL2, VMA21, UQCRC1, MAT2A, MAP1B, ATP5F1B, RCN3, GNB2, UAP1, CCKBR, PRDX3, SEC22B, IPO7, CCT8, BCAT1, STOM, NIN, PLIN3, MTCH2, SHMT2, TGFBI
